Source: Rummagene, which extracts columns of genes from supplementary tables. Genes are given as human symbols even where the study used another organism, and not in the table's order.

Genes (38): ERBB2, KIT, IDH1, CDK4, NF1, PIK3CA, SMAD4, MYCN, ARID1B, CDKN2A, PTEN, TERT, FGF19, MDM2, CCND2, FGFR1, EGFR, CCND3, KDR, APC, NRAS, ARID1A, GLI1, RB1, MYC, BRAF, PDGFRA, CTNNB1, MET, MCL1, KRAS, YAP1, TP53, KMT2D, CCNE1, KMT2C, CCND1, FBXW7
Column: CAS-116-1984-s006.xlsm-Table_S1-Table_S1_Frequency_of_Oncogenic_Mutations_and_Amplifications

Paper: PMC12210034
